Paper: PMC12118864 (part 1 of 10)
Source: Rummagene, which extracts columns of genes from supplementary tables. Genes are given as human symbols even where the study used another organism, and not in the table's order.

Column: pone.0314125.s001.xlsx-R_officinalis-Rosmarinic_Acid; pone.0314125.s001.xlsx-S_officinalis--Thujone
Genes (100): MAPK1, IL2, DHFR, CA2, CASP2, PYGM, SLC29A1, MMP8, HCAR2, CA4, YARS1, TNNI3K, CA13, AGTR1, ATIC, MMP2, FYN, NOX4, ALDH2, TNF, F7, TYR, MAPK8, LCK, MET, ADK, CA9, CASP6, MME, KDM3A, DHODH, ALOX12, AKR1B1, VCP, ANPEP, PTGS1, PPARD, PPARG, PPARA, AKR1C4, CA5B, ADORA3, ITGB7, TTR, PADI4, TYMS, PADI3, MMP1, IGFBP5, PYGL, CASP1, CA6, ENPEP, MMP13, AMPD2, CA14, FOLH1, SLC6A2, CASP3, CA1, MMP12, CASP7, ERAP2, IGFBP3, MMP9, PTPRG, ITGB1, KDM4C, SELP, SLC5A2, BRAF, CASP8, SLC5A1, PADI2, AMPD3, ESR1, PIM1, AKR1B10, CA7, PADI1, PTGDR2, CA5A, AKR1C3, SELL, ERBB2, CA12, ACE, SCN10A, F3, MMP14, SELE, MMP16, THRA, NEU2, EGFR, ADAMTS4, APP, AKR1C2, MMP3, THRB

Column: pone.0314125.s001.xlsx-R_officinalis-1_8-Cineole; pone.0314125.s001.xlsx-T_vulgaris-1_8-Cineole; pone.0314125.s001.xlsx-Z_officinale-1_8-Cineole; pone.0314125.s001.xlsx-Z_officinale-Cineole; pone.0314125.s001.xlsx-Peppermint-Cineole
Genes (66): CA12, CTSL, PPP1CC, POLA1, NLRP3, PPM1B, NPC1L1, TRPM8, SQLE, PRKCH, CHRM3, CNR1, VDR, CYP51A1, CHRM4, OPRK1, PRKCQ, NR1H3, SHH, NR1I3, CA4, PRKCA, ADRA2B, CA2, CHRM5, ADRA2A, HSP90AA1, CES2, SIRT2, HSD17B3, ADRA1D, NR1H4, GPBAR1, ACHE, CPT1A, HIF1A, ESR2, AR, ADRA1A, ADRA1B, PTPN1, HMGCR, DNM1, PRKCG, PSEN2, HSD11B1, ADRA2C, CES1, NR1H2, CHRM1, CTSB, PRKCE, ESR1, OPRM1, GBA1, CDC25B, CYP19A1, FAAH, CA1, UGT2B7, CDC25A, SHBG, CHRM2, CA9, CTSK, PAM

Column: pone.0314125.s001.xlsx-R_officinalis-Camphor
Genes (96): SLC6A2, IMPDH2, SRD5A2, GPBAR1, CHRM1, CA4, TYMS, CTSB, MAOB, FAAH, NOS2, P2RX7, ACHE, UGT2B7, SIRT2, CA2, SHBG, ADRA2C, SLC6A3, ACE, CYP11B1, TBXAS1, DRD2, CES1, CES2, CA1, CHRM2, ADH1B, TYK2, HMOX1, NQO2, AR, FABP3, FLT3, CTSL, PPARD, HSD17B3, MTNR1B, CYP19A1, POLB, MPO, SIGMAR1, IDO1, SRD5A1, NPC1L1, CYP2A6, EPHX1, PARP1, LRRK2, GRM4, GLI1, ADH4, AKR1B10, CTSK, GABRA2, PTGFR, HSD11B1, GABBR1, MTNR1A, FABP4, CHRM3, G6PD, BRD9, EPHX2, CHRM4, CTRC, VDR, PPARA, PARP10, GSK3B, FABP2, ADH1C, GLI2, SLC22A6, PRSS1, NR1I3, CHRM5, PDE7A, HTR7, CDC45, ADH1A, KAT2B, FFAR1, MGLL, SLC5A7, NR1H4, DRD4, KCNK2, PTGER2, PAOX, HSD11B2, KCNA5, CDC25A, SERPINA6, CYP11B2, FABP5

Column: pone.0314125.s001.xlsx-R_officinalis--Pinene; pone.0314125.s001.xlsx-S_officinalis--Pinene; pone.0314125.s001.xlsx-Z_officinale--Pinene; pone.0314125.s001.xlsx-Z_officinale-α-pinene
Genes (99): PPARG, CNR1, NR3C2, SRD5A2, RXRB, BACE1, TRPA1, PTGER2, SPHK1, PTGS1, ESR1, SREBF2, NR1H2, ADORA2A, BCHE, ALOX5, FAAH, FABP5, NOS2, PTGER1, HSD11B2, RORB, PGR, AR, SLC6A3, ACHE, TRPV1, PPARD, PDE4D, CCR5, HSD17B3, CYP2C19, SPHK2, RORA, PRKCH, PTPN1, RARB, NPC1L1, FABP1, PLA2G1B, SQLE, SLC6A4, LSS, CNR2, ESR2, CES2, UGT2B7, TERT, PTPN2, SLC5A7, FFAR1, CYP17A1, MAPK14, SHBG, ADRA2B, PLA2G4A, RBP4, SIGMAR1, CES1, NR1H3, PREP, CHRM2, NR1I2, FABP4, CD81, RORC, CDC25A, PTPRF, G6PD, ACP1, PPARA, RXRA, ADORA1, PTGES, PTPN6, POLB, NR1I3, CTSD, PTPN11, ADORA3, CYP51A1, RARA, FABP3, HMGCR, HTR2B, RARG, CDC25B, MAPK3, SERPINA6, AKR1B10, TOP1, CYP19A1, RXRG, HSD11B1, SRD5A1, MAPK1, NR3C1, SCD, SLC6A2

Column: pone.0314125.s001.xlsx-R_officinalis-β-Pinene; pone.0314125.s001.xlsx-S_officinalis-β-Pinene; pone.0314125.s001.xlsx-T_vulgaris-β-Pinene; pone.0314125.s001.xlsx-T_vulgaris--Pinene; pone.0314125.s001.xlsx-Z_officinale-β-Pinene; and 1 more
Genes (20): NR1I3, CHRM2, PTGS1, SLC5A7, SLC6A2, CNR2, AR, SLC6A4, ACHE, CYP19A1, UGT2B7, CYP2C19, FAAH, NR1H3, TRPV1, HSD11B1, SHBG, PPARA, PTPN1, ESR1

Column: pone.0314125.s001.xlsx-R_officinalis-Bornyl_Acetate
Genes (95): CHRNA3, CEL, CDC25A, MPO, TRPM8, ALDH2, CTSV, LRRK2, ADRA1D, GRM4, IDH1, NR1I2, HRH4, POLA1, VDR, ALDH1A1, ADRA2C, LCK, GSK3B, XPO1, PTGS1, NOS1, CDK9, PLA2G6, CTRC, KCNN1, HTT, TAAR1, DRD4, GRM5, PIK3CD, TRPA1, CYP19A1, PRSS1, LIPE, HMOX1, ADORA2A, CTSS, TYMS, PRKDC, CES1, HTR1A, EGFR, PRKCA, P2RX7, SLC6A2, ADH1A, CTRB1, QPCT, STAT3, ACHE, IDO1, TNKS2, HMGCR, KCNN3, HSD17B3, NOS3, ALDH3A1, MAPK14, ADRA1A, KCNH2, UGT2B7, TBXAS1, ADRA1B, HRH3, SHH, CYP11B1, F2, CCR5, MET, TGFBR1, CA2, NUDT1, CYP11B2, PTPN1, KCNN2, TLR8, MCHR1, PABPC1, KCNK2, ADRA2B, ADRA2A, PDE10A, CA1, EPHX1, GABRB3, CHRNA4, MAOB, CYP2A6, ADORA1, FLT3, CTSK, CTSC, HSD11B1, ELANE

Column: pone.0314125.s001.xlsx-R_officinalis-Camphene; pone.0314125.s001.xlsx-T_vulgaris-Camphene_1; pone.0314125.s001.xlsx-Z_officinale-α-Fenchene; pone.0314125.s001.xlsx-Peppermint-Camphene; pone.0314125.s001.xlsx-Peppermint-Camphene_1
Genes (35): CNR2, POLB, HSD11B1, ESR2, PTGES, AR, FAAH, CYP51A1, CYP2C19, PPARA, SAE1, NR1H4, RORC, SLC6A4, CDC25A, AKR1B10, TRPV1, SLC5A7, SREBF2, NR1I3, NPC1L1, SLC6A2, CYP19A1, ESR1, UGT2B7, CYP17A1, PTGS1, CHRM2, CTSD, HMGCR, PTPN1, NR1H3, ACHE, CDC25B, SHBG

Column: pone.0314125.s001.xlsx-R_officinalis-Limonene; pone.0314125.s001.xlsx-T_vulgaris-Limonene; pone.0314125.s001.xlsx-Z_officinale-Limonene
Genes (93): PPARA, CDC25A, NR3C2, PTGS1, AR, ADORA1, ADORA3, CYP2C19, FABP5, PTGER2, CYP17A1, CNR2, SHBG, PLA2G1B, G6PD, PTPN2, PREP, SLC6A3, RXRG, NR1I3, SCD, RXRA, FNTA, RORC, CCR5, PGR, ALOX5, PTGES, SIGMAR1, SQLE, UGT2B7, CDC25B, SRD5A2, FABP3, CXCR3, CYP19A1, PTPN1, CHRM2, FABP4, HSD11B1, CD81, ADORA2A, RARB, CTSD, SRD5A1, ACHE, NPC1L1, ESR2, VDR, MAPK3, SERPINA6, TRPA1, GLI2, TOP1, FAAH, HSD11B2, RARG, RARA, PPARD, PTPN6, FABP1, NR3C1, AKR1B10, RORA, PPARG, LSS, SLC6A4, NR1H3, RBP4, BCHE, SLC5A7, CES2, HMGCR, TERT, HSD17B3, TRPV1, FDFT1, PTGER1, GLI1, PTPRF, PTPN11, NR1I2, PRKCH, ESR1, SLC6A2, CES1, CNR1, FFAR1, PDE4D, CYP51A1, POLB, SREBF2, ACP1

Column: pone.0314125.s001.xlsx-R_officinalis-Borneol; pone.0314125.s001.xlsx-S_officinalis-Borneol; pone.0314125.s001.xlsx-Peppermint-Borneol
Genes (99): ADRA2C, DRD2, AR, BRD4, G6PD, CYP51A1, HSD11B1, ACP3, MMP13, PTGER2, MAPK8, CHRM3, HSD17B3, CA1, SHBG, SCN9A, ESR1, PGR, TRPV1, DPP4, SERPINA6, NQO2, OPRM1, SCN5A, JAK2, TNKS2, CYP11B1, CYP11B2, FABP2, JAK1, BCHE, LTA4H, UTS2R, IMPDH2, CDC25B, GABBR1, TRPV3, NR3C2, PPARA, CDC25A, NR4A1, FABP3, LIPA, HMOX1, HSD17B2, PPARD, NPC1L1, GPBAR1, STK3, SLC6A3, PABPC1, OPRD1, DHODH, ALOX5, PRMT3, MTNR1B, SPHK1, SHH, NR1I3, FFAR1, TYMS, ESR2, MTNR1A, AKR1B10, SLC18A3, POLA1, PTGFR, SIGMAR1, PTGS2, NR1H3, ADRA1A, FABP4, CHRM4, KCNA5, CHRM1, POLB, CYP19A1, STK26, PTAFR, TRPM8, TBXAS1, CA2, NR1H4, BRD3, FABP5, LRRK2, BRS3, IDO1, NR3C1, VDR, HTR2C, OPRK1, BRD2, SLC22A6, P2RX7, CA4, EIF2AK1, UGT2B7, ICMT

Column: pone.0314125.s001.xlsx-R_officinalis-Terpinen-4-ol; pone.0314125.s001.xlsx-R_officinalis-4-Terpineol; pone.0314125.s001.xlsx-R_officinalis-4-Terpineol_1; pone.0314125.s001.xlsx-S_officinalis-Terpinen-4-ol; pone.0314125.s001.xlsx-S_officinalis-4-Terpineol; and 12 more
Genes (100): CA2, PTPN1, CA4, HRH4, P2RX7, JAK1, PTPN2, NR1H2, SCD, HCRTR2, HCRTR1, SQLE, FABP5, TACR1, TNKS2, DRD2, CYP2C19, FABP4, EIF2AK1, SPHK1, PTGFR, CA1, HRH3, BRD3, UTS2R, TYMS, ROCK2, NR3C1, ADRA2C, HSD11B1, FABP1, ADORA2B, ACP1, CHRM4, NQO2, PTGER4, MAPK10, CYP51A1, PPARG, BCHE, JAK2, DHODH, MTNR1A, G6PD, HTR2C, FDFT1, OPRD1, CD81, CHRM2, ADORA2A, TRPV3, ACHE, SLC6A4, MTNR1B, TRPM8, AR, NPC1L1, ATP12A, CYP19A1, RORA, AKR1B10, HTR2A, HMGCR, MAPK8, HSD17B2, FABP3, PGR, PARP1, KCNA5, PTPRF, PTGIR, SIGMAR1, HMOX1, IMPDH2, LIPA, PLA2G1B, PTPN6, NR1H3, LTA4H, PTAFR, ESR1, BRD2, CYP17A1, BRD4, ADRA1A, PPARD, SHBG, RORC, SPHK2, SREBF2, SLC6A2, ESR2, PPARA, LRRK2, TOP1, NR3C2, PTGER2, OPRM1, OPRK1, PTGDR

Column: pone.0314125.s001.xlsx-R_officinalis--Terpineol
Genes (99): PTGS2, EPHX2, RORA, LSS, BCHE, MAPK1, PARP1, FABP4, PPARA, OPRK1, EGFR, JAK2, FFAR1, CHRM4, HMOX1, STK3, MTNR1A, SHBG, SQLE, SPHK2, AKR1B10, ICMT, ATP12A, CYP2C19, CES2, SPHK1, PLA2G1B, SLC6A3, NR1H3, BRD4, OPRM1, PTPN11, HMGCR, FNTA, DHCR7, ESR1, BRD2, FABP5, PGR, NPC1L1, TRPM8, ADRA2C, CA2, CHRM2, OPRD1, BRD3, CA1, PTGS1, EIF2AK1, SREBF2, LRRK2, PSEN2, DRD2, MTNR1B, CYP11B1, SCD, SCN5A, TYMS, FABP3, PPARD, HTR2C, SCN9A, STK26, PTPN1, JAK1, TOP1, CYP17A1, CYP51A1, G6PD, PTPRF, ADRA1A, PTAFR, ACP1, HSD11B1, AR, FABP1, NR1I3, TRPV3, LTA4H, NR3C1, NR3C2, CA4, ACHE, CYP19A1, SLC6A2, PDE4D, CYP11B2, ESR2, PTPN6, LTB4R, LIPA, CD81, RORC, SIGMAR1, NR1H2, KCNA5, SLC6A4, PTPN2, AKR1C3

Column: pone.0314125.s001.xlsx-R_officinalis-β-caryophyllene; pone.0314125.s001.xlsx-T_vulgaris-Caryophyllene; pone.0314125.s001.xlsx-T_vulgaris-β-caryophyllene; pone.0314125.s001.xlsx-T_vulgaris-E-Caryophyllene; pone.0314125.s001.xlsx-Peppermint-E-Caryophyllene
Genes (78): ADORA1, PTGER2, FABP5, PTGER1, PTGES, SLC6A2, FAAH, CNR2, RBP4, PPARA, CES1, FABP4, MAOB, PPARG, NR1I3, NR3C1, PTPN1, LSS, ADORA3, PREP, RORA, CCR5, BCHE, HMGCR, PPARD, PLA2G4A, CYP51A1, SRD5A1, SQLE, TRPV1, FABP3, RARG, CNR1, CYP19A1, SRD5A2, CES2, ALOX5, SPHK2, PTPN2, ESR1, RARB, TERT, ADORA2A, RORC, SHBG, PTPN6, HSD17B3, ESR2, CXCR3, SERPINA6, SIGMAR1, NR1I2, ACHE, VDR, GLI1, AR, NR1H3, FNTA, TOP1, PGR, TRPA1, SCD, NR3C2, SPHK1, CTSD, NPC1L1, SLC6A4, RARA, PTGS1, FABP1, GLI2, CYP2C19, FFAR1, UGT2B7, CYP17A1, FDFT1, CHRM2, SREBF2

Column: pone.0314125.s001.xlsx-R_officinalis-p-cymene; pone.0314125.s001.xlsx-R_officinalis-p-Cymenene; pone.0314125.s001.xlsx-S_officinalis-P-cymene; pone.0314125.s001.xlsx-Peppermint-p-Cymene; pone.0314125.s001.xlsx-Peppermint-p-Cymenene
Genes (81): SLC6A4, HTR2A, TAAR1, ACHE, SLC22A6, KDM1A, HTR1D, CHRM3, MAOB, HRH1, FABP3, CACNA2D1, HTR6, CES1, CYP1A2, SIGMAR1, HTR1B, SHBG, CYP2C9, KCNN4, TRPA1, PTGS1, SRD5A2, CA4, AOC3, CHRM2, ADRA2B, S1PR1, ANPEP, ADRB3, S1PR5, ESR1, SLC6A3, CA2, TACR2, CYP2D6, CNR2, CYP2A6, PTGS2, CYP19A1, ALOX5, ADORA3, HTR2B, AHR, PNMT, ESR2, FABP4, PPARA, ALB, NOS1, S1PR4, SLC18A2, S1PR3, CYP3A4, SLC6A2, IGF1R, HSD17B1, IDO1, CES2, ADRA1A, ADRA2A, CNR1, CHRM1, TYR, GSK3B, PLAU, F2, CYP2C19, ESRRG, FAAH, HTR3A, HDAC1, KIF11, SPHK2, AR, KCNH2, ADRA2C, CXCL8, HTR2C, MAOA, HRH3

Column: pone.0314125.s001.xlsx-R_officinalis-β-myrcene; pone.0314125.s001.xlsx-S_officinalis-β-myrcene; pone.0314125.s001.xlsx-T_vulgaris-β-myrcene; pone.0314125.s001.xlsx-T_vulgaris-Myrcene; pone.0314125.s001.xlsx-Z_officinale-β-myrcene; and 1 more
Genes (27): FAAH, ADORA2A, ADORA3, ACHE, HTR2C, SQLE, MAOA, CNR2, MGLL, CYP19A1, PTGS2, CXCR3, CYP1A2, GLI2, TRPV1, GLI1, CHRNA4, MAOB, ADORA1, PPARA, HTR2A, FDFT1, PTGS1, BCHE, NR1H3, SLC6A2, SHBG

Column: pone.0314125.s001.xlsx-R_officinalis-α-terpinene; pone.0314125.s001.xlsx-S_officinalis-α-terpinene; pone.0314125.s001.xlsx-T_vulgaris-α-terpinene; pone.0314125.s001.xlsx-T_vulgaris--Terpinene; pone.0314125.s001.xlsx-Z_officinale-α-terpinene; and 2 more
Genes (50): TRPV1, ADORA3, ADORA1, BCHE, NR1I3, TNF, RORC, GC, PPARG, ACHE, MAPK14, PTPN1, TOP2A, VDR, UGT2B7, RARB, CHRM2, RORA, MAPK1, RXRB, BACE1, CDC25A, CYP19A1, FAAH, GLRA1, PGR, SLC6A4, SQLE, ESR1, MPI, RORB, NR1H3, ESR2, RBP4, RXRG, RARA, CNR2, ADORA2A, TRPA1, ADRA2B, CYP2C19, HTR2B, RXRA, SLC6A2, MSR1, CES2, CES1, AR, RARG, PPARA

Column: pone.0314125.s001.xlsx-R_officinalis-γ-terpinene; pone.0314125.s001.xlsx-S_officinalis-γ-terpinene; pone.0314125.s001.xlsx-T_vulgaris-γ-terpinene; pone.0314125.s001.xlsx-Z_officinale-γ-terpinene
Genes (37): CYP19A1, PLA2G4C, PLA2G4B, PPARD, ALOX5, PTGS1, PLA2G4A, PTPN1, SHBG, PPARA, FABP3, PPARG, FFAR1, BCHE, ADORA2A, SLC6A2, ESR2, CNR2, ESR1, PTPN2, ACHE, SLC6A4, GLI1, AR, FAAH, CYP2C19, CNR1, ADORA3, NR1I3, FABP4, ADORA1, TRPV1, SQLE, GLI2, PLK1, MGLL, CHRM2

Column: pone.0314125.s001.xlsx-R_officinalis-Verbenone; pone.0314125.s001.xlsx-Peppermint-Verbenone
Genes (98): ACP1, PLA2G4A, CTSK, RORC, NR3C1, FABP4, BCHE, TYMS, POLB, PDE4D, PREP, CYP19A1, ESR2, TRPV1, PRKCH, HSD11B2, G6PD, SLC6A3, TNF, FABP1, PTPN1, SLC6A4, CYP51A1, TRPA1, ESR1, NR1I2, PARP1, PTPN2, CA2, BACE1, FAAH, CNR1, NOS2, PPARG, CA1, RORA, CYP17A1, NPC1L1, SCD, TOP1, POLA1, PGR, FABP3, PTGS1, SRD5A1, PTPRF, DRD2, PTGIR, ALOX5, SRD5A2, HTR7, SHBG, CHRM1, TERT, PTPN6, GLUL, AR, SIGMAR1, CDC25A, ADH1B, IL6, FFAR1, CA4, CES2, HSD11B1, CDC25B, IDO1, NR1I3, HMGCR, HSD17B3, CD81, ADH1C, ADORA3, CTSD, METAP1, PLA2G1B, CES1, PTGER1, PTPN11, NR1H3, CCR5, CNR2, HSD17B2, PTGES, MAPK3, MPI, SERPINA6, PTGER2, SLC5A7, AKR1B10, PPARD, FDFT1, FABP5, ADAM17, PPARA, DRD4, NR3C2, ADH1A

Column: pone.0314125.s001.xlsx-R_officinalis-Linalool
Genes (97): MTNR1B, UTS2R, AR, ADORA1, CHRM3, TYMS, EGFR, MAPK1, SCN5A, PSEN2, PDE10A, PARP1, MAPK14, PREP, CHRM4, EIF2AK1, PTK2, LTA4H, EPHA4, PTAFR, CHRM5, HCRTR2, PTGS2, OPRD1, MAPK8, SQLE, PGR, CHEK1, PIM3, ABCC9, BRD3, CA4, HSD17B2, TRPV3, CASR, CHRM2, ACP3, ADRA2C, PRKCG, IMPDH2, BRD4, BRD2, HCRTR1, PIM1, PRKCD, GSK3B, AKR1C3, ADRA1A, PRKCA, PTK2B, PER2, ADORA3, NR3C1, NR3C2, JAK2, TRPM8, DHODH, KCNH2, DRD2, KCNA5, LRRK2, CYP19A1, HMOX1, OPRM1, OPRK1, MTNR1A, JAK1, STK26, LIPA, ADORA2A, CA2, P2RX7, PRKDC, TRPV1, PRKCZ, TNKS2, KDR, HRH3, HRH4, CES1, STK3, ADORA2B, CA1, SCN9A, SLC6A3, AKR1B1, TYK2, PYGL, SIGMAR1, EPHX1, TSPO, CLK4, IDO1, MDM2, ALOX5, JAK3, CCNB3

Column: pone.0314125.s001.xlsx-R_officinalis-Terpinolene; pone.0314125.s001.xlsx-R_officinalis-Terpinolene_1; pone.0314125.s001.xlsx-S_officinalis-Terpinolene; pone.0314125.s001.xlsx-S_officinalis-α-Terpinolene; pone.0314125.s001.xlsx-T_vulgaris-Terpinolene; and 5 more
Genes (54): ACHE, CNR1, NPC1L1, FFAR1, PTGS1, PLA2G4B, PPARG, TOP1, ESR1, CYP51A1, PLA2G4A, RARB, RORC, SLC6A2, HMGCR, FAAH, CHRM2, FABP4, SLC6A4, PTPN1, CTSD, CNR2, ALOX5, UGT2B7, PPARA, GLI1, PPARD, ADORA3, RARA, CYP2C19, MGLL, AR, RXRG, GLI2, KMT5A, SHBG, ESR2, NR1I3, CYP17A1, PLK1, RXRA, ADORA2A, BCHE, RARG, ADORA1, NR1H3, POLB, PTPN2, CYP19A1, PLA2G4C, TRPV1, SREBF2, SQLE, FABP3

Column: pone.0314125.s001.xlsx-R_officinalis-α-thujene; pone.0314125.s001.xlsx-R_officinalis-γ-2-Carene; pone.0314125.s001.xlsx-R_officinalis-3-Carene; pone.0314125.s001.xlsx-S_officinalis-α-thujene; pone.0314125.s001.xlsx-S_officinalis-γ-2-Carene; and 9 more
Genes (97): PPARD, RXRG, PTGS1, PTPN1, AR, PPARA, NR3C1, CTSD, HSD11B1, NR1I2, ACP1, RXRB, MAPK3, HMGCR, SIGMAR1, CNR2, NR1H3, CNR1, PTPN11, TERT, SERPINA6, SLC5A7, PTPRF, FAAH, SRD5A1, PDE4D, SQLE, RXRA, ADORA2A, PPARG, NR1I3, NR1H2, CES2, CYP19A1, TRPA1, HSD17B3, POLB, NOS2, SPHK2, PLA2G4A, CYP2C19, G6PD, AKR1B10, ESR1, HTR2B, RARG, TOP1, PLA2G1B, RBP4, RORC, HSD11B2, FABP5, CES1, CD81, MAPK1, PTGES, CYP51A1, SLC6A4, SREBF2, CHRM2, CDC25A, NPC1L1, SCD, ALOX5, ADRA2B, RARB, PREP, PTPN6, RARA, CYP17A1, PGR, FFAR1, NR3C2, FABP1, TRPV1, SPHK1, UGT2B7, PRKCH, SRD5A2, LSS, BCHE, ADORA3, CDC25B, PTPN2, FABP3, CCR5, BACE1, ACHE, ADORA1, FABP4, SLC6A2, RORB, SLC6A3, MAPK14, ESR2, SHBG, RORA

Column: pone.0314125.s001.xlsx-R_officinalis-α-phellandrene; pone.0314125.s001.xlsx-R_officinalis--Phellandrene; pone.0314125.s001.xlsx-S_officinalis-Phellandrene; pone.0314125.s001.xlsx-S_officinalis-α-phellandrene; pone.0314125.s001.xlsx-T_vulgaris-α-phellandrene; and 5 more
Genes (47): ACHE, PPARA, ESR2, CES1, GLI2, PTPN1, BACE1, GLRA1, RORA, ADRA2B, TNF, RXRB, RARB, RORC, RORB, RXRA, HTR2B, MPI, LSS, SQLE, RBP4, RARG, SLC5A7, TRPV1, TOP2A, FAAH, CNR2, NR1H3, CYP19A1, LTB4R, ALOX15, CDC25A, MAPK1, FYN, GLI1, ADORA3, ADORA1, RARA, PGR, ALOX12, RXRG, CES2, MAPK14, ESR1, AR, VDR, ADORA2A

Column: pone.0314125.s001.xlsx-R_officinalis-Myrcene; pone.0314125.s001.xlsx-S_officinalis-Myrcene; pone.0314125.s001.xlsx-Peppermint-Myrcene; pone.0314125.s001.xlsx-Peppermint-β-myrcene
Genes (26): TRPV1, GLI2, HTR2C, SLC6A2, MAOA, NR1H3, PTGS2, CYP19A1, ADORA3, SHBG, MGLL, BCHE, SQLE, CXCR3, PPARA, ACHE, GLI1, ADORA1, CNR2, FDFT1, PTGS1, HTR2A, CYP1A2, ADORA2A, FAAH, MAOB

Column: pone.0314125.s001.xlsx-R_officinalis-Myrtenol; pone.0314125.s001.xlsx-S_officinalis-Myrtenol; pone.0314125.s001.xlsx-T_vulgaris-Myrtenol; pone.0314125.s001.xlsx-Z_officinale-Myrtenol; pone.0314125.s001.xlsx-Peppermint-Myrtenol
Genes (100): PTGFR, EIF2AK1, PTPN2, PPARD, CYP11B2, AR, NR1I3, PTGER1, SHBG, TRPM8, HSD17B2, FABP5, ADRA1A, SLC6A3, EGFR, FABP3, FABP4, PTGES, PTPN1, ESR2, PTPN6, LTA4H, KCNA5, NR1H2, SLC6A2, SCN5A, CYP17A1, TRPV3, ACP3, ACP1, KMT5A, PTGER2, TERT, SREBF2, KCNH2, CD81, PTGER4, SPHK1, SCN9A, PRKDC, SIGMAR1, PTGDR, CDC25B, ADRA2C, CYP2C19, PIM3, SCD, PTPRF, PTPN11, PGR, JAK2, LTB4R, PABPC1, HDAC2, PREP, CETP, RBP4, SQLE, ESR1, CA2, PLA2G1B, NPC1L1, HMGCR, EPHA4, UGT2B7, CYP51A1, TYK2, RORA, G6PD, PIM1, CHRM2, TOP1, PTAFR, SPHK2, AKR1B10, PPARA, SLC22A6, CA4, RORC, FABP1, CA1, PTGIR, NR1H3, SLC6A4, LRRK2, CYP19A1, NR3C1, ACHE, TYMS, LIPA, CHRM4, BCHE, HMOX1, JAK3, FFAR1, DRD2, F2RL3, CYP11B1, PPARG, JAK1

Column: pone.0314125.s001.xlsx-R_officinalis-Methyl_eugenol
Genes (90): BRD9, GABRA5, SRC, GRM5, PDE3A, MST1R, KDR, ADORA2B, JAK2, MGLL, HMOX1, PDE2A, BDKRB2, JAK1, CTSF, KAT2B, CHRM2, PDE7B, CA3, NOS3, JUN, GALR3, NQO1, CTSH, ADORA2A, USP10, EP300, CYP2A6, CISD1, F13A1, HTT, LRRK2, PIK3CB, RGS4, CDC7, TGM2, NOS1, HSD17B3, MKNK1, CTSS, CA2, TNKS, PDE7A, AR, XPO1, NQO2, GRM2, QPCT, PARP1, HMGCR, CYP3A4, MIF, CYP11B2, CALM1, GABRA1, CYP11B1, CYP19A1, CA13, HPGDS, PIK3CA, CTSV, EPHB3, CHRM5, P2RX7, ACHE, TNKS2, TYK2, CREBBP, MCHR1, BRPF1, JAK3, CYP17A1, PDE5A, CHRM3, NUDT1, CCNE2, ALOX15, PABPC1, GRM4, PDE11A, PTGS1, PDE10A, TBXAS1, USP13, CTSC, HTR2A, PDE9A, CHRM1, CTSK, DRD2

Column: pone.0314125.s001.xlsx-R_officinalis-Chrysanthenone; pone.0314125.s001.xlsx-S_officinalis-Chrysanthenone; pone.0314125.s001.xlsx-S_officinalis-Chrysantenone; pone.0314125.s001.xlsx-T_vulgaris-Chrysanthenone; pone.0314125.s001.xlsx-T_vulgaris-Chrysantenone; and 3 more
Genes (100): KCNA5, AR, PTGER1, CHRM4, SIRT2, SHBG, NR3C2, CHRM5, NR1H3, NQO2, TRPA1, PTGES, HMOX1, ACP1, EPHX2, CTSB, ESR2, F2, PPARD, HSD17B3, ADORA3, CTSK, CD81, CDC25A, HTR7, CHRM3, PTPN6, CA4, MTNR1A, PRSS1, TBXAS1, MTNR1B, AKR1B10, ESR1, TYMS, SCD, CA2, ADH4, PPARA, CTSD, CYP51A1, HMGCR, KAT2B, CHRM1, LRRK2, PDE7A, ADH1A, MAOB, ADH1C, PTGS1, PTGER2, CYP2C19, SRD5A2, TRPV1, CCR5, PLA2G1B, NR1I2, CHEK1, RORC, SIGMAR1, CYP17A1, MAPK3, PARP1, NR1I3, CTRC, CYP19A1, IMPDH2, SLC5A7, FABP4, FABP3, ACE, PDE4D, KCNK2, PTPN11, GABRB3, GRM4, HSD11B2, PTGER4, CA1, FAAH, SERPINA6, EPHX1, NPC1L1, MPO, ADH1B, P2RX7, PTPN2, PTGIR, POLB, PRKCH, CNR1, TOP1, BRD9, FABP1, CTSL, PTPN1, FABP5, PARP10, HSD11B1, SRD5A1

Column: pone.0314125.s001.xlsx-R_officinalis-α-humulene
Genes (99): DRD1, CYP2D6, PABPC1, TBXA2R, CYP17A1, LSS, SLC6A3, DRD3, S1PR1, HTR2B, MAPK14, MAPK10, EPHX1, OPRD1, PDE10A, BRD2, CTSL, NR1H3, CTSB, KIF11, HTR2A, POLB, TSPO, POLA1, SLC6A2, OPRM1, ADRB3, BRD4, ALDH1A1, MMP9, BRD3, DRD4, DHCR7, RAP1A, HSD11B1, PPARD, TTL, PTGS1, MTNR1B, HTR2C, MAOB, SRD5A1, VDR, MAPK9, MDM2, NPC1L1, HTR6, CSNK1D, ADRA2B, CYP1A2, GABRA5, ADORA3, ESR2, HCRTR1, CYP3A4, KCNH2, ALOX5, IMPDH2, HMGCR, MTNR1A, NLRP3, CHRM4, CHRM3, ICMT, ADRA1A, KCNA5, ADORA2A, ESR1, DNTT, AR, PPARA, ADRB1, CYP2C9, PTAFR, PARP1, RORC, EBP, HCRTR2, CYP19A1, CTSK, METAP2, MGLL, PTPN1, GPBAR1, CHRM5, ADRA1D, PREP, TACR1, SHBG, CES2, HIF1A, NR3C2, SREBF2, HRH2, EPHX2, SQLE, NR1H2, ADRA2A, GSK3B

Column: pone.0314125.s001.xlsx-R_officinalis-β-Caryophyllene_oxide
Genes (96): ADRA2B, OPRM1, CTRC, EPHX2, HMGCR, ADRB1, CTSK, VDR, TACR2, PRSS1, CTSV, CYP2C9, SRD5A1, SIGMAR1, SQLE, OPRK1, NOS2, CYP2D6, CYP1A2, DRD1, NR1H3, CES2, BRD2, ADRA2A, MGLL, HRH2, ADRA1D, HTR2A, SLC6A2, P2RX7, ADORA2A, DRD2, FAAH, IMPDH2, HIF1A, PTPN1, UGT2B7, ADRB3, NR1I3, CHRM5, ADORA3, SLC6A4, BRD4, LSS, MAPK10, CSNK1D, BRD3, TACR1, CYP2C19, TBXAS1, MMP9, CTSL, TBXA2R, TOP2A, ICMT, HTR6, HTR2B, ESR1, KCNH2, CCR2, PABPC1, AR, MAPK14, EPHX1, ALOX5, CHRM3, NLRP3, F2, CNR1, NPC1L1, KCNA5, MAPK9, IDO1, CTSB, KIF11, SLC6A3, MDM2, HTR2C, CTSS, ALDH1A1, NR1H2, CTSC, CHRM4, DRD3, ADRA1A, CTSF, CDC25A, MTNR1A, OPRD1, DRD4, HCRTR1, ADORA1, CYP3A4, DNM1, HSD11B1, CYP19A1

Column: pone.0314125.s001.xlsx-R_officinalis-Geraniol; pone.0314125.s001.xlsx-Peppermint-Geraniol
Genes (96): SQLE, THRB, TYK2, EDNRA, CDK8, NR3C1, HSD11B2, CNR1, HMGCR, CA2, PYGL, MAP2K1, IL6ST, SRD5A2, FAAH, PTGS2, PIM3, PRKCG, APP, RASGRP1, CCR5, MPO, CA5A, SRD5A1, TBXAS1, EPHX2, POLA1, CHRM4, CYP17A1, HMOX1, CYP11B1, AOC3, HSD17B3, CHRM3, EPHX1, CYP11B2, SLC18A3, CDK1, JAK3, HSD17B2, IDO1, CHEK1, PGR, PRKCB, MTNR1A, ADA, TRPV1, TRPV3, PRKCQ, NR3C2, PRKCD, TGFBR1, KCNH2, PRMT3, ADORA3, F2RL3, HSD11B1, JAK1, MAPK14, NPY5R, EPHA4, CA1, PRKCA, CCNB3, KCNA3, CHRM5, SCN5A, MAP3K14, PER2, JAK2, CYP51A1, SCN9A, MAP3K5, PRKCE, SERPINA6, UGT2B7, AR, CA6, DRD2, PARP1, PRKCH, SIGMAR1, FDFT1, SLC6A3, MAPK3, PIM1, CYP2C9, CHRM1, KCNMA1, OPRM1, GSK3B, PTGS1, CA4, EGFR, BACE1, AKR1C3

Column: pone.0314125.s001.xlsx-R_officinalis-Bornly_Acetate
Genes (92): LIPE, CEL, TRPA1, DRD4, TBXAS1, ELANE, PTPN1, CHRNA4, MET, IDO1, TGFBR1, PDE10A, NOS1, ADRA2C, CYP11B2, EGFR, PTGS1, LRRK2, HSD11B1, ALDH2, HRH4, F2, SLC6A2, VDR, KCNK2, ADORA1, ADRA2A, CYP2A6, KCNN2, HTT, NUDT1, ADH1A, CTRC, GRM5, TLR8, TNKS2, CA2, CES1, QPCT, EPHX1, CYP11B1, HTR1A, TYMS, GSK3B, TRPM8, UGT2B7, CTSS, HMGCR, HRH3, MPO, TAAR1, KCNH2, CYP19A1, POLA1, CA1, KCNN3, PABPC1, ALDH3A1, PLA2G6, P2RX7, HSD17B3, FLT3, ALDH1A1, NR1I2, MAOB, PRKCA, ACHE, STAT3, LCK, ADRA1B, NOS3, CTSK, CDC25A, CTSC, PRKDC, XPO1, HMOX1, MAPK14, ADRA2B, CHRNA3, CTRB1, SHH, CTSV, PRSS1, ADRA1D, KCNN1, ADRA1A, IDH1, ADORA2A, CCR5, GRM4, MCHR1

Column: pone.0314125.s001.xlsx-R_officinalis--Bisabolol
Genes (97): POLB, KCNA3, PTPRF, CYP17A1, PGGT1B, BCHE, FABP4, SERPINA6, CYP2C9, NPY2R, ESR1, AR, SLC10A2, ADORA1, CYP51A1, PDE10A, PER2, SREBF2, PLA2G1B, GRM2, PTPN2, PTPN1, CYP3A4, SCD, AKR1C3, PTPN11, ADORA2A, OXTR, KCNA5, NR3C1, LIPA, BRD4, PDE4D, ABHD6, CA1, CHRM2, PTGS1, EPHX2, RORA, SHBG, PTGS2, MDM2, CA2, UGT2B7, SQLE, EZH2, RHOA, CHRM3, CCR1, G6PD, BRD3, PDE2A, ESR2, CYP2C19, ATP12A, TNK2, TRPM8, HIF1A, CCR9, ACP1, EIF2AK1, MAPK8, PABPC1, CYP19A1, ICMT, SLC6A4, GCGR, GRM5, NR1H3, FABP1, FABP3, HMGCR, AVPR1A, ACHE, LIPE, PGR, AKR1B10, CA9, PPARD, PPARG, NPC1L1, HSD11B1, PRCP, NR3C2, SLC18A3, SLC6A2, CNR1, PTAFR, NR1I3, FABP5, BRD2, TTL, C5AR1, PTPN6, RORC, CD81, NPY5R

Column: pone.0314125.s001.xlsx-R_officinalis-β-Copaene; pone.0314125.s001.xlsx-R_officinalis-β-copaene; pone.0314125.s001.xlsx-S_officinalis--Copaene; pone.0314125.s001.xlsx-S_officinalis-β-copaene; pone.0314125.s001.xlsx-T_vulgaris-β-copaene; and 2 more
Genes (23): MAOB, CXCR3, SLC6A4, PTGS1, SHBG, HTR2A, CYP2C19, NR1H3, TRPV1, CHRM2, ESR1, PPARA, MGLL, UGT2B7, AR, CNR2, NR1I3, HSD11B1, CYP19A1, ACHE, PTPN1, SLC6A2, FAAH

Column: pone.0314125.s001.xlsx-R_officinalis-Germacrene-D; pone.0314125.s001.xlsx-S_officinalis-Germacrene-_D; pone.0314125.s001.xlsx-T_vulgaris-Germacrene_D; pone.0314125.s001.xlsx-T_vulgaris-Germacrene-_D; pone.0314125.s001.xlsx-Z_officinale-Germacrene-D; and 1 more
Genes (82): PTGS1, TNF, ADORA3, MPI, ESR2, TOP1, SLC6A2, VDR, AR, MAOB, MGLL, BCHE, CDC25A, ESR1, SREBF2, SRD5A2, NR3C2, RARG, NR1I3, GLI2, CNR1, TRPV1, SERPINA6, CTSD, FABP3, FAAH, CHRM2, PTPN1, PPARD, ADORA1, PGR, RXRA, LSS, NR3C1, RARB, FABP1, PPARG, HMGCR, NR1I2, LTB4R, SCD, UGT2B7, FABP5, PTPN2, RXRB, RARA, CYP17A1, GLRA1, CES1, SQLE, SIGMAR1, CNR2, MAPK14, CXCR3, ALOX5, MAPK1, CYP19A1, ACHE, RBP4, RORA, TOP2A, HTR2A, RXRG, SRD5A1, ADRA2B, POLB, TERT, RORB, NPC1L1, RORC, SHBG, NR1H3, GLI1, CYP2C19, HTR2B, ADORA2A, SLC6A4, PPARA, FABP4, HSD17B3, CES2, CYP51A1

Column: pone.0314125.s001.xlsx-R_officinalis-δ-Cadinene; pone.0314125.s001.xlsx-S_officinalis-δ-Cadinene; pone.0314125.s001.xlsx-T_vulgaris-δ-Cadinene; pone.0314125.s001.xlsx-Z_officinale-δ-Cadinene; pone.0314125.s001.xlsx-Peppermint-δ-Cadinene
Genes (83): LSS, FAAH, PTPN2, RXRG, FABP3, POLB, BCHE, ADORA2A, SQLE, PIN1, NPC1L1, ALOX5, SCD, CYP2C19, ESR2, SREBF2, PPARD, SERPINA6, CES2, FABP1, FFAR1, PTPN1, HSD17B3, RORC, SLC6A4, RBP4, NOS2, PRKCA, SLC6A2, RARG, PTPN6, PTGS1, CHRM2, PLK1, RORA, HMGCR, CNR2, SRD5A2, GLI1, TRPV1, ADORA1, PGR, CYP17A1, CXCR3, SRD5A1, NR1I3, FABP5, MGLL, SHBG, TERT, PREP, CYP19A1, NR3C2, RARA, RASGRP3, PPARG, TOP1, KMT5A, HTR2A, RARB, NR1I2, CNR1, ACHE, NR3C1, GLI2, PLA2G4A, PPARA, PLA2G4C, UGT2B7, CYP51A1, MAOB, ESR1, NR1H3, CYP1A2, CTSD, CES1, RXRA, SIGMAR1, ADORA3, PTGES, AR, PLA2G4B, FABP4

Column: pone.0314125.s001.xlsx-R_officinalis-Pinocarvone
Genes (98): TRPV1, GSK3B, CCR5, TERT, IMPDH2, PTPN2, CHRM2, AKR1B10, ADH1C, MPO, HTR7, RORC, PARP1, PTGS2, PPARG, NR1H4, SHBG, PTGES, PGR, SRD5A1, MAOB, AR, CHRM5, TPO, KAT2B, NR3C1, BACE1, FABP4, TYMS, TOP2A, NR1I3, METAP1, PTPN6, ADH4, LRRK2, DRD2, ACHE, ADH1B, HSD11B1, PDE4D, SRD5A2, PPARA, NR3C2, CA2, GLI1, ADH1A, CHRNA3, FABP1, CDC25C, CA4, CTSK, CTSB, SCD, CHRM3, CHRNA7, CA1, CES1, HSD17B3, PTPN11, CHRM4, NR1I2, SLC5A7, MGLL, PREP, PLK1, GLI2, EPHX1, SERPINA6, ADORA3, BCHE, NPC1L1, POLB, CNR1, CDC25A, MAPK3, DRD4, PPARD, HSD11B2, SIRT2, SIGMAR1, PTGS1, NQO2, CTSL, PRKCH, CYP11B2, CTSD, FABP5, NR1H3, CES2, CYP17A1, PTPN1, TRPA1, FAAH, CYP19A1, ALOX5, FABP3, BRD9, CHRM1

Column: pone.0314125.s001.xlsx-R_officinalis-Sabinene; pone.0314125.s001.xlsx-S_officinalis-sabinene; pone.0314125.s001.xlsx-T_vulgaris-Sabinene; pone.0314125.s001.xlsx-Z_officinale-Sabinene
Genes (22): HSD11B1, POLB, UGT2B7, PTGES, PTPN1, SHBG, CNR2, AKR1B10, NR1I3, SLC5A7, CHRM2, ESR1, ACHE, PPARA, CYP19A1, CYP2C19, AR, NR1H4, PTGS1, NR1H3, SLC6A2, SLC6A4

Column: pone.0314125.s001.xlsx-R_officinalis-cis-β-Ocimene; pone.0314125.s001.xlsx-S_officinalis-cis-β-Ocimene; pone.0314125.s001.xlsx-S_officinalis-trans-β-Ocimene; pone.0314125.s001.xlsx-T_vulgaris-cis-β-Ocimene; pone.0314125.s001.xlsx-T_vulgaris-trans-β-Ocimene; and 4 more
Genes (7): ACHE, CXCR3, SHBG, HTR2A, CNR2, PPARA, MAOB

Column: pone.0314125.s001.xlsx-R_officinalis-α-Campholenal; pone.0314125.s001.xlsx-Z_officinale-α-Campholenal; pone.0314125.s001.xlsx-Peppermint-α-Campholenal
Genes (98): CTSS, PTPN11, ADH1C, PPARA, PTPN1, BCHE, SRD5A1, EPHX1, NR3C2, MAOB, CHRM3, CTSD, HSD11B2, TYMS, NR1I3, TOP1, AKR1B10, POLB, NPC1L1, CYP19A1, P2RX7, PTPN2, FABP5, DNMT3A, FFAR1, HTR7, MTNR1B, PDE4D, FABP1, DRD4, SHBG, CCR5, ALDH1A1, MAPK3, RORC, PTGES, PGR, HMOX1, ADORA3, FAAH, PABPC1, METAP1, CTSL, PARP1, ACP1, TPO, SLC5A7, NR3C1, PTGS1, CES2, GSK3B, SIGMAR1, SERPINA6, IMPDH2, TRPV1, CHRNA7, CES1, PLA2G1B, PLA2G4A, NR1H3, PTPRC, AR, MTNR1A, PPARD, CTSB, TSPO, EPHX2, PTPN6, CYP51A1, PRKCH, PLA2G4C, CNR1, ADH1A, CHRM4, SRD5A2, CHRM5, MPO, ADH1B, NR1I2, G6PD, HSD17B3, DRD2, PLA2G4B, SCD, CDC25A, CYP2A6, SIRT2, CTSK, CYP17A1, TERT, FABP4, ADH4, HMGCR, CHRM1, CA2, CA1, FABP3, CA4

Column: pone.0314125.s001.xlsx-R_officinalis-α-Muurolene; pone.0314125.s001.xlsx-R_officinalis-α-Amorphene; pone.0314125.s001.xlsx-S_officinalis-Beta-Muurolene; pone.0314125.s001.xlsx-S_officinalis-α-Muurolene; pone.0314125.s001.xlsx-S_officinalis-α-Amorphene; and 6 more
Genes (94): SRD5A1, NR1I2, SREBF2, TRPV1, NR3C2, RXRG, PTPRF, GLI1, ACHE, PTPN6, SHBG, SLC6A3, RORC, VDR, SRD5A2, SIGMAR1, NR1I3, PTGES, SLC6A2, FABP5, PTPN2, CTSD, CYP2C19, CCR5, HTR2A, NR1H3, PRKCH, NR3C1, PLA2G1B, ADORA2A, RBP4, AKR1B10, CYP17A1, FABP1, PTGER2, CNR2, PGR, PPARA, HMGCR, RXRA, CES2, CYP51A1, MGLL, CDC25B, PTPN1, PTGER1, PTGS1, CHRM2, CD81, G6PD, TERT, RARB, PTPN11, ESR2, PREP, HSD11B1, TRPA1, SERPINA6, NPC1L1, SQLE, ADORA1, CXCR3, GLI2, AR, POLB, ALOX5, CNR1, FAAH, LSS, PPARG, SLC6A4, ACP1, ESR1, CYP19A1, MAPK3, MAOB, ADORA3, CES1, FABP4, HSD11B2, BCHE, RORA, FFAR1, RARA, HSD17B3, RARG, PDE4D, UGT2B7, FDFT1, CDC25A, PPARD, SCD, TOP1, FABP3

Column: pone.0314125.s001.xlsx-R_officinalis-Verbenene; pone.0314125.s001.xlsx-S_officinalis-Verbenene; pone.0314125.s001.xlsx-T_vulgaris-Verbenene; pone.0314125.s001.xlsx-Z_officinale-Verbenene; pone.0314125.s001.xlsx-Peppermint-Verbenene
Genes (81): GLRA1, PPARA, ESR2, NR3C1, NPC1L1, POLB, CNR2, RBP4, FAAH, PTGER2, SRD5A2, RASGRP3, CDC25A, RARG, HMGCR, NR1H3, RXRB, CTSD, FABP4, CES2, FABP3, PTGER1, FABP1, CYP17A1, TNF, ESR1, SREBF2, TRPV1, SCD, RORC, RARB, SIGMAR1, BCHE, RORA, PRKCA, SLC6A2, PTPN2, RARA, SRD5A1, LSS, SQLE, ACHE, SLC6A4, NR1I3, NR3C2, TOP2A, PTGS1, MAPK1, CHRM2, ADORA3, CYP51A1, NR1I2, CNR1, TERT, VDR, CES1, CYP19A1, ADORA2A, SLC5A7, UGT2B7, PPARD, SHBG, RORB, PTGES, ADORA1, PTPN6, CYP2C19, RXRA, FABP5, PGR, AR, ALOX5, PPARG, ADRA2B, HTR2B, SERPINA6, RXRG, HSD17B3, PREP, MAPK14, PTPN1

Column: pone.0314125.s001.xlsx-R_officinalis-Carvacrol
Genes (97): HDAC6, JAK3, GABBR2, EPHX2, PRKCA, CA4, PANK3, DRD5, PGR, CXCR2, MAPK8, MAPT, ADRB2, MC4R, MAOA, ALPL, TUBB1, DRD1, ALDH1A1, CLK1, PTGS1, POLB, SIRT2, LDHA, FGFR1, MAPK10, PTK6, ESR1, LTB4R, CNR1, CDK2, JAK1, ACHE, CHRM1, ADRB1, KDM4E, DRD4, HRH4, GPR18, JAK2, HTR2C, HSD17B3, SLC6A2, QPCT, AKT1, TRPA1, NISCH, HDAC11, PAK1, F2, LDHB, TYR, DAO, NOS3, CHRM2, AURKA, CYP19A1, KCNMA1, CYP11B1, ADRA1B, BCHE, HTR2B, MAP2, GAPDH, DRD2, AR, ASAH1, CD38, DRD3, CHRM5, GPR55, HSD11B1, CYP26B1, HDAC1, SLC6A3, CCR2, ALB, RNASEH1, HDAC10, HDAC8, IDO1, MAPK9, CYP26A1, HDAC3, ESR2, HTR6, EPHX1, FLT3, DUSP3, CA2, CTSK, GPR84, CA5A, ALOX12, NOS1, ESRRG, SLC6A4
